Source: Rummagene, which extracts columns of genes from supplementary tables. Genes are given as human symbols even where the study used another organism, and not in the table's order.

Genes (497): MAP3K5, DIAPH2, VPS33B, NT5E, GPR158, PHF10, RAPGEF2, MYOF, TUBB, FAM162A, TULP4, ARPC3, EIF3M, IFT88, ITCH, MAPK6, ZCCHC3, LIPA, SUGT1, TRAPPC13, CCND1, DCUN1D3, KLHL14, CARMIL1, PTPRZ1, CHD8, LRBA, CLASRP, PLAG1, VWA5A, RHOF, SMC3, NUSAP1, IDH3G, OXR1, TMA16, KDM5B, METTL21A, CADM2, TANK, PKM, ALS2, TMEFF1, SLC16A1, SMARCC1, PHIP, MOSMO, BTBD8, TRMT13, NOTCH2, CLDN1, RAC1, EVC2, PRPF40A, KDM7A, IGDCC4, PTCH1, CANX, RBM22, BORCS5, DHX8, ANKIB1, VPS52, ZNHIT6, HNRNPU, BRWD1, IFT38, IL6ST, DDX17, ATP1A2, ZBED6, PRXL2A, TMEM164, SMG1, SARAF, AMBRA1, AFTPH, PSMC6, UBQLN2, SAMD4A, APLP2, SENP7, TPGS2, ACTR10, SIPA1L3, STAMBPL1, EPC1, MAF, DCAF6, BIRC6, DPP6, PPP2CB, TUBE1, FECH, KIF18B, NUCKS1, RBM23, NADK2, GNAS, AVL9, LUZP2, EIF2AK1, TBL1XR1, AFF4, MEF2D, FMC1-LUC7L2, PRKDC, STARD4, USP36, MANEA, KIF21A, KIDINS220, NMT1, EMC3, SCAI, GMPPB, HERC1, EIF5, RNF214, SERTAD2, CDC5L, DEK, OSMR, CNOT6, TTC17, HMGCS1, PLXNA4, LRP1, ZNF518A, ZNF318, FAR1, SMIM14, AK4, HUWE1, USP10, MAGEB4, SLC30A1, UNC5D, ENO1, BLTP1, XRCC1, ALK, COPS4, SETD5, PRIM1, PRAMEF11, SART3, FH, HEATR1, CCDC47, LNPEP, RNF213, TSPAN7, PGBD4, SLC6A15, SRSF11, THUMPD2, CASK, PRPF4, ZMYM4, NUAK1, TRIM28, FAM168B, PPAT, TTYH3, RSF1, WDR26, TNIK, CNOT1, TRIP12, ATG101, NPEPPS, YKT6, FOXK1, PRKCI, LIG3, TMEM87B, RSRC2, CSRNP2, PDS5B, DUSP16, ABCE1, RBL1, SOS2, DCAF13, B3GALT5, NUP54, MCM4, FCHSD1, THBS1, ADK, ARMC9, UBR4, ITFG1, MYC, MAGED2, BAZ2B, FOXO4, FSTL5, UFM1, XRCC6, GIT2, ZBTB49, SH3GL2, COX10, ASB7, KIF20A, SLC6A5, STAT3, PSMC2, TENM3, MMS19, RADX, ACADSB, BNIP2, LUC7L2, CEP43, CHST4, MCL1, TAOK1, ARHGEF3, HNRNPA2B1, MED13, IMMT, ZNF148, C7orf33, SPAG16, DSP, FAT4, RAB11FIP1, RDX, CAT, NKRF, BLTP2, DPYSL2, TOR1B, PTGES3, COPA, SKI, DIP2B, FAM120AOS, PRAMEF25, COG3, EIF4A1, ATP6V0E1, CTSC, GPX8, SH3TC2, PFKFB4, APPL1, BABAM1, PRRC2B, NUDT16, MED1, VPS13A, BICD1, YWHAH, WDHD1, DYNLT1, ERBIN, SP140L, CDCA3, ABHD2, MATR3, XRN2, ZBTB47, DNMBP, NCOA7, SRSF7, WDFY3, UGGT1, CXADR, SRRM2, PACSIN2, EPB41L3, TMCO1, DHX40, TET3, SPAG9, ZNF292, FANCC, KIF11, LRRTM3, CAPZA1, RRAGB, SCAF4, TCEANC2, NUMA1, SUGP2, RPS29, GUF1, PRAMEF9, RBBP6, MACF1, KLF4, RAPGEF1, PLCH1, MX1, JPT1, INSIG1, ATPAF1, RPH3AL, FBN1, TAX1BP1, SUCO, UBXN2B, DYNC1H1, TEX2, VMA21, SYTL2, MDM2, MSANTD3-TMEFF1, TLN1, SESN3, DCAF10, KLHL9, NAB1, MYO5A, NFIB, UBXN7, CACUL1, GOLM1, RHOBTB1, PIK3C3, UBN2, DDX6, EIF2B1, DDR2, SBNO1, CAMKK2, FMN2, PCM1, BCL9, PTBP3, MLEC, SMC1A, SPA17, VPS53, C1QTNF3, LUC7L, GNB1, CNKSR2, PRAMEF4, KMT2E, MRTFB, CREBBP, RANBP9, NIBAN2, SF3B3, NFXL1, RAF1, SNRNP200, EIF1AD, SNAP29, ADRB2, BIN2, SEC23A, PCNA, NAA30, BUB1, NALCN, KBTBD8, TRAPPC8, AFF2, CLOCK, LPGAT1, VIRMA, FUT8, NEK10, GLG1, ESF1, PLPPR4, G3BP1, KMT2C, DYRK1B, REV3L, TARS1, TBC1D4, ARRDC3, KRTAP5-9, WDFY2, ECHDC1, ADCK1, FN1, PICALM, SNX12, CACNG6, CSMD1, CTSA, CNOT6L, AP5M1, ETV6, TMEM33, TMEM9, NUFIP2, LMNB1, LIF, PDPR, STT3A, SEC11A, NLN, PJA2, ASAP1, METTL5, HAPSTR1, EN1, NCOA2, CCT6A, COPB2, EYA1, PTPN12, HNRNPH2, MAGI1, LARP1, RALYL, PRP4K, BPTF, PCDH18, CERS2, CAPRIN2, PSMD14, LRRC8A, ARF5, MAPK14, CDK1, CIT, BMPR1B, ALDH7A1, BCL6, PTK2B, VSIR, YWHAB, G3BP2, EPB41L4B, ZFAND6, BTD, ABCD4, SPATA13, RICTOR, ETNK1, EHBP1, FEM1B, KCNN3, SIN3A, CCDC80, ATXN1, CELF1, COMMD5, TNRC6A, SRSF2, OTUD4, MMS22L, AGTRAP, FGD4, SLITRK4, TIMELESS, TMF1, NUP160, ZNF711, BRIX1, MTMR3, LPXN, ARF6, MICOS10, CUL1, PLK2, PRAMEF15, TNPO1, PGRMC2, NR4A3, KMT2A, KATNAL1, PEG10, KDM3B, MAP1B, PCSK1, SCN2A, ETF1, TAOK3, MINDY2, RNF167, PRRC2A, CLTC, OPA1, ILF3, EIF2S2, FEZ1, AAK1, ETV3, MAN1A2, CS, PALS1, GNAI3, ARL6IP6, PDAP1, POU2F1, MAST4
Column: 41416_2026_3521_MOESM2_ESM.xlsx-hsa-miR-5100-Gen

Paper: PMC13675211 (part 4 of 4)
